Paper: PMC7646996
Gene lists read by software from the paper's tables and supplementary files (Rummagene). Names were converted to human gene symbols, whatever the organism studied; row order is not kept.

Column: mmr-22-06-5326.nxml--Gene
Caption: FN1, LAMA1, LAMB1, LAMC1, ITGA1, ITGA2, ITGB1, PTK2, NRP1, TLN2, FERMT2 and VCL gene (**Table II**)  Expression levels of cell adhesion-associated genesGeneCOL1A1COL4A1COL4A2COL4A3COL4A4FN1LAMA1LAMB1LAMC1LAMA2LAMB2LAMC2LAMA3LAMB3LAMC3ITGA1ITGA2ITGA3ITGA5ITGB1ITGB3DAG1PTK2ILKNRP1TLN1TLN2PXNFERMT2VCLACTA2WT1TGFB1
Genes (39): ACTA2 C3 COL1A1 COL4A1 COL4A2 COL4A3 COL4A4 CPD CPM CPN1 CPN2 CPZ DAG1 FERMT2 FN1 ILK ITGA1 ITGA2 ITGA3 ITGA5 ITGB1 ITGB3 LAMA1 LAMA2 LAMA3 LAMB1 LAMB2 LAMB3 LAMC1 LAMC2 LAMC3 NRP1 PTK2 PXN TGFB1 TLN1 TLN2 VCL WT1

Column: mmr-22-06-5326.nxml--Unnamed_0
Genes (33): ACTA2 COL1A1 COL4A1 COL4A2 COL4A3 COL4A4 DAG1 FERMT2 FN1 ILK ITGA1 ITGA2 ITGA3 ITGA5 ITGB1 ITGB3 LAMA1 LAMA2 LAMA3 LAMB1 LAMB2 LAMB3 LAMC1 LAMC2 LAMC3 NRP1 PTK2 PXN TGFB1 TLN1 TLN2 VCL WT1
